Paper: PMC13724508
Source: Rummagene, which extracts columns of genes from supplementary tables. Genes are given as human symbols even where the study used another organism, and not in the table's order.

Column: Table2.xlsx-Suppl_Tab_2-Human_Gene_Name
Genes (79): ABHD17C DPP9 ABHD14B AFMID PLA2G15 ABHD16A NAALAD2 ABHD12 PNLIPRP2 CASD1 PLA2G7 ABHD17B ABHD1 NCEH1 DPP4 ABHD2 ABHD10 AADACL3 PNLIP PRSS16 PPT1 CTSA IAH1 CES4A ABHD17A ABHD8 BCHE PPME1 DPP7 ACHE PAFAH1B3 FASN ACOT4 LYPLA2 CES1 FAP MGLL LIPG ABHD14A ABHD13 BPHL CEL RBBP9 PLA1A LYPLAL1 PREPL LIPF LIPE ABHD3 LPL ACOT6 PREP ABHD6 PLB1 PRCP ABHD11 FOLH1 LIPK CES5A AADACL4 SCPEP1 LIPC OVCA2 DPP8 CPVL ABHD16B LIPI LIPM LIPH LCAT CES2 PPT2 PNLIPRP1 APEH AADAC NOTUM AADACL2 PAFAH2 LIPN
